Paper: PMC9852947
Gene lists read by software from the paper's tables and supplementary files (Rummagene). Names were converted to human gene symbols, whatever the organism studied; row order is not kept.

Column: main.nxml--Human_genes
Caption: grafted wounds after day 7 sacrifice and our delta CT values are shown in **Table 1**  List of mouse and human genes to detect in the human skin grafted diabetic nude mice and their dCt values (mouse genes were normalized to B2m and human genes were normalized to GAPDH)VEGFATGFB1COL1A1COL3A1EGFFN1HGF
Genes (7): FN1, COL1A1, HGF, VEGFA, EGF, COL3A1, TGFB1
